Source: Rummagene, which extracts columns of genes from supplementary tables. Genes are given as human symbols even where the study used another organism, and not in the table's order.

Genes (6): CD47, CD55, HMOX1, PROCR, THBD, TNFAIP3
Column: 41586_2023_6594_MOESM1_ESM.docx-2-Gene
Caption: xenotransplantation are cell-surface antigens and regulators of the complement cascade, coagulation pathway, and inflammation process**1**  This file contains Supplementary Methods, Supplementary Tables 1-6, Supplementary Figures 1-5, and additional references

Paper: PMC10567564
